Gene lists read by software from the paper's tables and supplementary files (Rummagene). Names were converted to human gene symbols, whatever the organism studied; row order is not kept.

Genes (1623): STARD10, VASP, IDH2, PLVAP, DLST, ANGPT1, ABCC4, PGM2, PSMA1, GGH, SORD, PTPN12, GSDMA, EIF4A1, CD84, RAC1, CLU, SLC2A3, LDHA, RUVBL1, MACROH2A1, FYN, TGFB1, PSMD6, CYB5R1, SEC31A, SERPINB3, ESYT1, C4BPA, USP47, NT5E, DDB1, LYN, EWSR1, INF2, PSME1, PNKD, PKM, CORO1B, EIF4G1, SH3BGRL3, PGD, CACYBP, C1R, DYNLL1, ADSL, CD36, COPS3, ORM1, LDHB, UBASH3B, FAM162A, DOK3, RASGRP2, GARS1, F2, SLC29A1, SERPINA6, MAPRE1, MYLK, ACSL4, TPM1, CD14, FHL1, RP2, NEK9, PTPRJ, PLXNB3, AP1S2, CBR1, C8G, MAPKAPK3, NDUFB10, PSMA4, PECAM1, ARPC1A, MYH7, GPI, VPS26B, SERPIND1, GRAP2, DUOX1, CDC42BPB, RPL38, AHSG, MPP1, DPP3, CAMP, GDI2, YKT6, ATP2A3, EIF2S1, EPS15L1, RAB5B, CKAP5, RTCB, ATP6V1G1, ALDH1A1, SNTB1, PLGRKT, FAM151A, RPLP0, CYP4F22, ARPC2, RPL30, APOB, HSPE1, CRTAC1, ADCY6, TST, TUBB2A, CP, RPS12, ABI1, EFEMP1, APRT, KRT6B, PRPS1, PCSK6, SNX2, APPL1, GPRC5C, C8B, SAR1A, DLAT, POR, LCP1, GP1BB, SELENBP1, TXNRD1, CNDP1, PRDX2, COPB1, ATP5F1A, ERP44, MMRN1, TOLLIP, HSD17B10, SSBP1, SELP, KRT9, DYNC1I2, RPL27A, EGF, MARS1, RO60, PDCD10, UBE2V1, PARVB, TUFM, PLXDC2, RPL23, UROD, ACTN1, ENO2, SLC14A1, EFNB1, MUC1, RPSA, PDIA3, STT3A, RAB32, GSTP1, IDH1, HPSE, SEC11A, ATP2B1, PTBP1, TRPC6, CRKL, STXBP3, RPL10, ATL1, DNM1, GRIP1, ITGB2, DDX6, RPS8, GP2, UPF1, CLINT1, SARS2, TJP2, GIPC3, STOML2, HMGCL, MAN2A2, RPL35, ITIH4, GSN, RPL5, EHD3, XRCC6, GFUS, CFD, GLUD1, KRT23, PODXL, KRT76, PRKAR1A, ITGAV, PSMA6, FLNA, AGT, APCS, TGM3, SERPINB5, YARS1, GNAZ, SEPTIN2, H1-4, ADD1, SLC25A12, RHOF, RAB5A, APOH, RPS25, MVP, TBCA, LUM, KTN1, MDH2, PLEK, IL36G, PKLR, MLEC, MTCH2, MGLL, P2RX1, TMBIM1, PFKP, TTR, GLO1, STON2, PFKM, TTLL12, ALPL, APOA1, ERLIN2, MANF, HIP1R, P4HB, SARS1, ATP6V1B2, KCTD12, TAPBP, PPA1, YWHAZ, KRT71, CS, CTSA, ACLY, M6PR, CNP, PRKG1, COMT, PACS1, MTMR12, ALDH4A1, HBB, CCT7, RPS20, CLEC1B, NID2, NARS1, UGP2, APOE, PGM2L1, SERBP1, USP15, SLK, CD47, RPL26, GTPBP2, MFGE8, MAOB, PHB2, WDR44, PGLYRP2, NUDT5, ILK, VDAC2, STK24, PGAM1, COLEC10, GRB2, ESAM, PRKCQ, LMAN2, HADHB, DUSP3, EIF2S3, VWF, RPIA, ANPEP, CA4, PDK3, DOCK11, CCT2, APEH, DPP7, LMNA, CNDP2, LRPPRC, SERPING1, ARSA, TECR, RPL6, CCNY, SPCS3, TWF2, ALDOA, FARSB, FBLN1, PGRMC2, TFRC, IGLL1, ATP5PD, RGS10, SDCBP, RPS18, OPA1, NSFL1C, XPO1, C1QC, PRKDC, CTSC, ATIC, IVL, PPP2R1A, ACTB, PYGL, CPA4, SCP2, ARAP1, PIK3CB, MMP9, ALG5, SCCPDH, PYCARD, CTSG, GOT2, RPS21, PRDX5, A2ML1, ACTR2, PSMC6, TUBB6, TCP1, SNAP23, IL36A, HACD4, MYO18A, LY6G6F, CAVIN2, PPP6C, DHRS7, PPM1F, ACOT7, PROC, FLG, AZGP1, APOC3, IPO5, RRBP1, NDUFA12, ASAH1, FLOT2, AK1, RPS3, MASP1, ERAP1, RAB11B, TUBA4A, EIF3A, SPN, PPIF, FBXO7, CD226, NAMPT, TPPP3, LPA, DOCK10, ARG1, PSMC1, NCAM1, SACK1H, SHBG, ACSL5, STIP1, RAB6A, CKAP4, BCAP31, CD207, TXNL1, APOC2, OXSR1, TYMP, BSG, CSK, RANBP1, CLDN3, HPRT1, CFI, ARL8B, CRP, TGFB1I1, RASA3, CNN2, COL6A6, MAT2A, DAAM1, DLD, PLA2G4D, FSCN1, TAOK3, CD44, GC, ACTBL2, ARL6IP5, ORMDL3, S100A7, NONO, TMED9, RPS28, MCU, GAN, WARS1, COL6A1, HNRNPD, ICAM2, PITPNB, PROS1, LCN1, RPL34, SDR16C5, STEAP4, PGM1, ATP1B3, ATRN, RPS13, EPPK1, PNP, ATP1A1, VCP, NIBAN2, TPM2, SERPINA5, RDX, BZW1, CFB, PGLS, RPL10A, PRDX6, VAMP3, ACOT9, RPS6, SERPINA3, HNRNPK, STOM, HK2, DIAPH1, APOA2, RPL18A, RALA, TRIM58, TPM4, ACE, CTNNB1, ARRDC1, KRT2, ARPC5, PRKACB, S100A9, TM9SF3, CDSN, PDCD6, YWHAE, GPX1, ST3GAL6, SERPINB8, PSME2, BAIAP2, RPS9, KRT4, STEAP3, SPTB, SRSF3, PSMB6, DPYSL2, LAMC1, HYOU1, HEG1, KPRP, CAMK1, SEMG1, SACK1G, ADD2, LCP2, RPL36, XPO7, PSMC3, GLB1, COPS4, UQCRC1, EPB42, PSMD7, DCXR, TUBB4B, C8A, CPN2, FGB, DHRS1, NME2, CPT1A, RAP1GAP2, RTN3, DNM2, ITIH3, CTTN, SEPTIN6, MAPRE2, DBN1, SCAMP3, SERPINB13, STRN, CHMP6, ICAM4, SRSF2, MAGT1, TAP2, DOCK8, STAT5B, GK, AK3, COX6C, FGFR1OP2, BTK, DCTN1, HLA-A, HPX, WDR91, PZP, SEMA7A, PRDX3, AGO2, CLIC1, RAP2B, COX4I1, SRC, RPS14, TREX2, STRAP, CAPZA2, LGALS3BP, C3, EPS15, PPP1R9B, ADIPOQ, HARS1, AHCY, SUCLA2, CISD2, F9, ITGAM, SEPTIN7, CCT3, UTRN, TNS2, CORO1C, KALRN, EIF3B, EXOC4, RAB13, AP1B1, SUSD1, ZMPSTE24, HSPD1, SOD2, LAMA2, RPS27, ATP2A2, DNAJC13, RPL27, BBOX1, VAT1, CRYZ, HBD, SPTAN1, VAPA, ZC3HAV1, GAPDH, HSPA8, KRT85, AK2, MBP, JCHAIN, G6PD, DHRS7B, ARCN1, DCTN2, ATP5MF, LRRC47, RTN4, ACADSB, LARS1, DDOST, ALOX12B, NEU2, FUT8, ARHGAP1, GYG1, GNG11, COPS8, PSMC5, TREML1, JAM3, PTPN6, CCT5, CPNE1, ATP2C1, ITGA6, GNB4, NHERF1, PRKCA, ARHGAP6, ARHGDIA, PAICS, PSMD13, ARPC1B, CCT4, IVD, GALK1, EZR, GRIPAP1, SLC25A1, PLEC, PLA2G4A, NDUFS3, RELN, NCKAP1, ACTR1A, DPP4, ITIH1, ETFB, PDLIM1, KHSRP, KIF2A, PRG4, MOGS, SLC3A2, SBSN, CHCHD3, NBEAL2, HSPG2, RPS5, NRAS, RPL35A, GLOD4, SDHB, SEC62, PLXNB2, KIAA0513, ANK1, APOC4, EPB41, RPL13A, CALD1, ERMAP, SVEP1, PTPA, ABCC1, VAMP8, LRCH4, ACADS, SPTA1, TESC, ABCB6, ACHE, FCN2, AP2B1, FN1, FGA, HSPA9, OLFM4, COPG1, PSMA3, GNAI3, CALML3, C2, SULT1A1, COTL1, MFSD2B, IMPA2, TBXAS1, SOD1, PCMT1, ABHD5, LACTB, SHMT2, CAND1, HAL, MINDY1, SELENOP, MYH10, TMEM33, HNRNPA1, RPL22, PHGDH, NANS, PEPD, LMAN1, DOK2, RAB27B, PRKAR2B, EIF3F, ERO1A, LAMP2, PSMB1, ACTR3, EIF4G2, SAMM50, DSG3, SCFD1, ADAMTS13, LNPEP, LRP1, MAPK1, RBP4, OGDH, RAB2B, RPL24, ANXA3, ATP5IF1, CMIP, TAGLN2, ORM2, CPVL, CRLF3, DSC1, CFH, HECTD3, PAFAH1B1, PLEKHO2, SEC23A, CD2AP, C6, TUBA1B, SLC25A11, HSPA5, TM9SF2, TAOK1, DECR1, ETFA, BCHE, DBH, MAP4, FCGBP, ITGA5, GDPD3, EHD4, AHNAK, NUCLEOLIN, CD63, ESD, ME2, TMEM40, SLC25A24, CDC37, C1QB, MPO, GMPR, EBP, PMVK, PIEZO1, GRK6, MYH9, EHD1, APP, ALDOC, MYL9, DUSP14, KLK10, RAB18, ADRM1, PLTP, UNC45A, ANXA1, RAB14, CALU, UFD1, ANXA4, TMOD3, RPL4, MASP2, GCLM, CALML5, RPL32, WASF2, TAP1, LOC102724971, SND1, ANXA8, PPP1CB, ITPR1, KRT5, TRIM29, MYL4, SPCS2, ASPRV1, ATP1B1, KRT3, INPP4B, LTB4R, NAPA, SACM1L, BCAM, IL36RN, GCLC, COPS2, LIMS1, IL1RN, PSMD2, ATL3, KRT78, SERPINE1, WAS, NEXN, EMD, DSG1, HNRNPH1, ALB, TRAP1, RAB21, HMGB1, PDCD6IP, PKP3, RHEB, RHOG, SPTBN2, PLS3, DNM1L, RTN2, MBLAC2, DNAJB6, KRT75, SRGN, RPL14, PPL, GGCT, RAB8A, LANCL1, CPNE3, ASAP1, GPLD1, EIF3I, SRM, SQOR, HNRNPM, SLC25A13, ITGB3, WDR1, ERBIN, ANGPTL6, PDLIM7, PTPN1, UBA7, CSRP1, HMCN1, GNB1, GNAS, ACSL3, DHX9, TARS1, RPL7A, RALY, GSTK1, PIP4K2A, RSU1, CLIC4, CAPG, SERPINB12, PSMD11, RAD23B, KRT6A, PSMC4, PGAM5, ATP6V0D1, RPS4X, SH3GLB1, LAP3, PROZ, CAPNS1, TSN, ALDH3A1, SYK, LRRC59, CALCOCO1, PCBP1, RAB35, NAP1L4, GOT1, SERPINF1, BLVRA, PON2, H1-3, CTNNA1, SYTL4, SMTN, PPBP, A1BG, ARL15, PRUNE1, ACTN4, PFKL, ECE1, LYZ, RPL8, SLC9A9, SERPINB4, RER1, TMEM63A, SLC44A2, PSMD1, S100A4, PGRMC1, YES1, PRKAR2A, AP1G1, THBS4, RAB2A, VIM, CAPZB, RPS7, ATP6V1D, BLVRB, F8, CCT6A, F13B, NID1, IGSF8, PTPRC, MTHFD1, HSPH1, YOD1, FKBP1A, STAT5A, ATP8A1, THBS1, SAA4, TARDBP, CYB5R3, BIN2, STXBP1, GCN1, ITIH2, ANXA11, PSMB3, NLRX1, F12, SET, MUC16, DNAJB1, EMILIN1, KRT16, RAB8B, FABP4, UBXN1, STT3B, TMED4, ELMO1, DENND3, TUBB1, KRT13, GP6, RUVBL2, UBE2L3, RACK1, SLC25A5, EVPL, SNX17, STK4, ATP5MG, USP9X, RAB4A, ABHD16A, STXBP2, RAB7A, PTGES, DDX5, GUCY1A1, TPST2, NACA, PPIA, CFL1, KRT14, TPP1, HSP90AA1, CA1, MICAL1, LAMB1, TMED10, JAK2, MAN1A1, ARHGAP4, VPS4B, IDH3A, DBNL, STX7, TUBA8, HSP90AB1, SLC25A6, ATP6AP1, UGGT1, PREB, MESD, GPX3, HP, RPL12, PPP1CC, ABCE1, SH3GL1, RALB, TOR4A, SLC7A5, PSMA7, PPP6R1, TOP1, APOM, SLC44A1, CPN1, ACADVL, SLC25A3, ARRB1, CPB2, WDR77, LTBP1, LRBA, KEL, RDH11, BTD, RPL28, RTN1, PSMB4, LCN2, DKC1, SFPQ, ATP6V1E1, SERPINE2, SPARC, S100A8, CD5L, ANKRD22, ACOX1, GUSB, SERPINB6, NHLRC2, KRT17, PSMD12, SFN, FCN3, C1QBP, PDHB, USP14, OXCT1, CAPN1, RAB37, PRDX1, GAPVD1, KRT25, PTPRA, CYRIB, PSMA5, PLXNA4, DSC3, PLG, SLC4A1, PPP1CA, RAB25, PTPN11, AARS1, SEPTIN11, EMC2, CA2, CUL3, COASY, CDC42, ERP29, UQCRC2, FASN, HLA-E, CANX, GP9, HBG1, HSD17B11, TKT, HRNR, F5, A2M, TF, PURA, HNRNPA2B1, AMBP, ST13, ABHD11, SPTBN1, PSMB8, TRIM25, MPIG6B, EFR3A, UBE2O, ROCK1, MAPK14, DIP2B, AFG3L2, TTYH3, COL6A2, SKAP2, F11, PKP1, SUCLG1, RRAS, SERPINB1, SERPINA12, ECHS1, DMTN, PTPRB, VARS1, ATP5PB, MUC2, OLA1, NAP1L1, ATP6V1A, YWHAB, DNASE1L1, CAT, COL6A3, RPL18, SLC2A1, RAB4B, TGM1, NAGK, CAP1, HPR, GNAI2, DARS1, CLIC3, PSMD3, GNAQ, CAST, RPL23A, HABP2, ATP5F1B, FLNB, S100A11, HADH, EMC1, FCN1, MDH1, AKR7A2, KRT86, PA2G4, WNK1, CLTB, SERPINA10, C4B_2, NSF, MTAP, ETF1, VTN, NCSTN, PLCD1, PRKACA, ZZEF1, CSTA, MYO5A, HSPA4, ANXA5, KIF5B, IRAG1, HUWE1, ARPC3, SLC27A4, AIMP1, SERPINC1, HEBP1, ACAT1, APPL2, FYB1, HSP90B1, RIPOR3, CD109, CDC50A, F13A1, CASP3, C7, CD9, GDI1, DNAJB11, LGALS7B, RAP1B, PCCA, PRKCSH, PTGS1, HGFAC, SFXN1, CORO1A, AMPD2, SULT2B1, CETP, F10, DTD1, RAC2, PEBP1, RPL15, TPT1, CHMP2A, ADD3, ALOX12, HK1, ARPC5L, RNASE7, AGPS, HLA-B, RPN2, LTF, ALDH6A1, CLIP2, ACADM, AIFM1, LRRC32, RPS11, TMOD1, PGK1, UFL1, RPL17, ADH5, LRRFIP2, PFKFB3, LMNB2, GP5, RPS10, CSNK1A1, TMX1, PCK2, SLMAP, RPS16, STIM1, HEPHL1, SDHA, ECM1, CAD, PRXL2A, ARHGDIB, MYDGF, IQGAP2, GET3, CSTB, MCCC2, STX11, PSTPIP2, FGG, PYGB, PRKCB, ANXA7, RPL7, MPST, HBA2, AFM, SERPINA4, ARMCX3, RAB1A, MSN, TSKU, KNG1, RPN1, IMMT, DDX17, OASL, SSR4, EEF1B2, CALR, CLIP1, TGFBI, PLBD1, FN3K, PDPR, TXNDC5, ANO6, ICAM3, WBP2, DERA, PPP1R7, ATP2B4, JUP, FABP5, NIPSNAP2, STXBP5, RPL13, UBA1, VDAC3, COLEC11, RPS2, SELL, CKMT1B, LETM1, GLIPR2, C9, TGM2, PARK7, ALDH9A1, MYCT1, MYO1C, YWHAQ, EEF1D, HACD3, TPI1, TNC, ALAD, LSS, PHB1, USO1, SERPINH1, MYL6, SNX9, HNRNPA3, SPP2, UNC13D, GUCY1B1, FLG2, GANAB, SAA1, HNRNPU, C4A, DYNC1H1, MME, GLTP, HSD17B4, ASAP2, COPB2, ALDH16A1, IGFALS, AZU1, CFHR1, PKHD1L1, CTSD, GP1BA, ARPC4, ATAD3A, PREP, RPS3A, STAT3, TSG101, RPS15A, KRT84, ADAM10, PSMB7, PSMA2, FAH, PRPSAP2, NT5C3A, NNT, CDS2, BASP1, SDR9C7, RNH1, DDX3X, CMTM5, SFXN3, ANXA2, DPM1, ARF4, ZYX, XPNPEP2, FLOT1, PRDX4, HSPA2, ACAA2, SYNCRIP, PFN1, LAD1, ACO2, PABPC1, ITGA2, LBP, VAMP7, SNX3, RPL3, DCTN4, RAB6B, ITGB1, ITGA2B, ATP5PO, PI4K2A, RGS18, ALDH7A1, HSDL1, PTK2, CLTC, MFN2, GGT1, PPA2, SERPINA7, PSMB5, TLN1, ENDOD1, PSMC2, NCEH1, ARHGAP45, TMX3, FETUB, VPS18, H1-5, SF3B3, KLKB1, CAPZA1, APOD, FLII, KRT10, TPP2, ACTA1, CYFIP1, AKR1A1, ILF2, PSMD5, REEP5, SEC22B, CKB, PLIN3, PCYOX1L, VPS35, FCHSD1, MUC5B, MYO1G, CCT8, ARHGAP18, HIBCH, ACSS1, PDHA1, YWHAG, MST1, NIPSNAP3A, QARS1, ERGIC1, NAPRT, SMIM1, PPP1R12A, C1orf198, YWHAH, C1S, PPIB, ALDH2, AP1M1, TPM3, NCCRP1, EEF1G, GPD2, RPS19, APOA4, CRYBG1, FBN1, CLEC3B, PCYOX1, SNRPD3, MBL2, COPA, HLA-C, OIT3, QSOX1, PRKCD, APOC1, ST8SIA4, APOL1, PDIA4, ROCK2, APMAP, SERPINA1, RHOA, CASS4, TMEM43, STX4, TXN, CYCS, RPL19, NDUFS1, CBR3, CD34, H1-0, LTA4H, HRG, RAB5C, SERPINB7, EFHD2, MARCHF8, PIGR, KRT77, EEF2, HNRNPC, NHERF2, KRT15, CCM2, TUBB, KRT8, UBR4, GNA13, DSP, ECH1, POF1B, C4BPB, VNN1, NDUFV1, KRT1, DCD, LAMP1, RPL11, EIF3D, HADHA, PDIA5, ATP5F1C, AKR1B10, CRABP2, PON1, TALDO1, FCER1G, BLMH, C5, NCKAP1L, MACF1, STK26, LGALS3, CDH5, TOMM70, EPRS1, XPNPEP1, GMPPA, IDE, CMPK1, USP5, LPL, ITPR2, HSD17B12, AP2M1, RAB10, NCLN, FH, SNCA, KRT80, HMOX1, VDAC1, GRHPR, IQGAP1, CASP14, GSS, SERPINB9, ANXA6, BPGM, F11R, C1QA, ZNF185, SORT1, RPL31, AP3B1, SERPINB2, C1QTNF3, C1RL, ACP7, LRG1, PRPH, MAGED2, VCL, SLA2, HSPB1, DDI2, ARHGEF2, NUDT21, PDK1, SPTLC2, FHOD1, NPEPPS, LASP1, PACSIN2, RARS1, WIPI2, EIF3L, AP2A1, CPOX, PLCG2, VPS13A, RAB1B, RDH12, CD58, ENO1, SERPINF2, TACSTD2, KRT19, SLC43A3, KPNB1, RPS23, LYPLA1, RAN, RBBP4, PSPC1, ESYT2, NPM1, GMFG, CHMP4B, PDLIM5, FERMT3, GSR, VPS16, RAB30, GSTO1, PDIA6, PDE5A, EML2, ATP6V0A1, SRPRB, XRCC5, PSMD14, ISOC1, ACO1, S100A14, MT-CO2
Column: mmc1.xlsx-Supplementary_Table_2-Unnamed_1

Genes (219): NDUFS1, GNB1, SLC25A4, GNAZ, YWHAQ, CFH, ACADVL, SNX2, RAB10, HSPA9, ITPR1, LAMP2, AK3, TOMM70, PRDX1, AK2, BASP1, ESYT1, ATP5IF1, VDAC3, OXCT1, IDH3A, ATP6V1B2, SEC22B, YWHAE, RAB1A, SERPINA4, GPD2, CLTA, TAOK3, HP, COX6C, PPIF, CD14, FASN, RAB32, DOCK10, HSPD1, PHB2, VDAC2, CNDP1, NCSTN, SLC27A4, FETUB, CPT1A, SCCPDH, PRDX6, PGAM5, SLC25A5, ETFB, ABCC4, GPX1, ADAMTS13, SLC25A6, RAB5B, AP2A1, IMMT, LAMP1, SFXN1, ALDH6A1, HADH, ATP5ME, YWHAH, ITGA6, TMEM63A, RALA, CTSC, PRKAR2B, ETHE1, OGDH, RAB21, SSBP1, CTSA, GTPBP2, RAB6B, RPN2, ACO2, TUFM, ATP5PD, SFXN3, MBP, ITIH4, GPX3, MDH2, STX4, LCAT, CYC1, FH, ESYT2, CS, ACAT1, PARK7, HK1, ATP6V1E1, ALDH4A1, ACADM, UQCRC2, GSTK1, SNCA, CHMP4B, HADHB, ETFA, NSFL1C, ACAA2, RAB7A, PYGB, F11, RAB27B, STXBP1, CAMK2B, SH3GLB1, RAP2B, PIP4K2A, SYT1, PRDX5, STX11, SYN1, IGFBP3, NRGN, SAR1A, SLC25A3, RAB18, PLG, RAB14, HPR, ASAH1, ATP5MG, TRAP1, FGFR1OP2, PHB1, TFRC, LRG1, STXBP3, ATP5F1B, VAPA, IDH2, RAB13, HADHA, SBSN, ADH5, HSPA8, SQOR, GLUD1, VPS13A, COX5B, APOE, PDHA1, RAB5C, ATP5F1A, RAB8A, PTGS1, STXBP2, RAB1B, STX7, ITIH1, RAP1B, ILK, NNT, RAB2A, ITGA5, RAB5A, TST, GYG1, CAT, CHCHD3, ITGB1, ITGA2, IDH3B, CMTM6, SERPIND1, ATP5PB, HRNR, CFHR1, MCU, SDHA, SYTL4, APOA4, YWHAB, ITGB2, YWHAZ, ATP6V0A1, RAB8B, ALDH9A1, COX4I1, SOD1, SUCLA2, ECH1, PECAM1, RALB, RAB35, ECHS1, KGD4, ATP5PO, BSG, FERMT3, SERPINA1, ITGA2B, TBXAS1, YWHAG, HSD17B4, LCP1, ARHGAP1, RSU1, ME2, ITGB3, PAFAH1B1, ABHD16A, AIFM1, SOD2, UQCRC1, ABHD11, RAB6A, ATP6V1A, ALOX12, ALOX12B, ITGAM, PLA2G7, SPARC, ATP5MK
Column: mmc1.xlsx-Supplementary_Table_5-Unnamed_2

Genes (79): ATP2C1, STXBP3, HBG1, RALA, VPS4A, ATP8A1, ATP6V0A1, HFE, CLTA, CALCOCO1, ABCB6, ROCK1, SLC14A1, CYB5R1, ST13, SYT1, NME2, NRAS, ERLIN2, RAB5B, ATP5IF1, STX4, TMEM123, SLC2A3, VPS13A, PPP1R3E, PF4, ARL8B, STAT5B, TUBA1B, KGD4, PTPRA, RAP1B, CMTM6, SQOR, RAB35, RAB5A, FES, SVIP, GNB4, RHEB, GNAS, ACTA2, TUBB4B, DOCK10, REEP5, DHRS7, POTEI, TAP1, TMEM109, ATP2B4, FGFR1OP2, MAGT1, SLC27A4, TC2N, TMEM63A, ITPR1, MYO5A, RAB18, ERMAP, CYBRD1, NCEH1, EIF2S3, TMSB4X, MFSD2B, RAB6A, TUBB2A, ABCC4, RAB13, SFXN3, PCYOX1L, KRT6B, SH3GLB2, YES1, P2RX1, CHMP1B, ETHE1, RAB1B, PGAM5
Column: mmc1.xlsx-Supplementary_Table_6-Unnamed_1

Genes (338): ATP6AP1, ARHGAP1, ITGA2B, COMT, MST1, ADAMTS13, RALB, UQCRC2, SDHA, RSU1, SPARC, CDS2, PPA2, PECAM1, AZU1, VAT1, SLC44A1, ITGA6, HSPA9, TARDBP, TOMM70, ITGA5, LPL, NDUFS1, CBR1, STXBP2, RAB4B, CYCS, ACAT1, YWHAB, YWHAH, GRIP1, EBP, GRK6, GUSB, CAT, SLC25A13, PARK7, GYG1, HSPA8, ME2, PYGB, SBSN, SQOR, STXBP5, ITGB3, PLGRKT, SFXN3, FGFR1OP2, ACE, PCK2, OXCT1, CFH, SLC25A5, RAB2A, TBXAS1, PRDX6, DOCK10, AP3B1, BZW1, EPS15L1, PHB2, SERPIND1, PHB1, PCCA, ITPR1, ACADS, ECH1, RAB5C, SOD1, KCTD12, PPA1, ACADVL, CBR3, GNB1, APOE, HSD17B12, COPB2, CD14, YWHAQ, VAPA, RAB4A, ALDH2, SPCS2, VDAC3, RAP2B, ALDH4A1, SEMA7A, STX4, ETFB, ACAA2, APOA4, PRDX5, SNX2, GSTK1, IDH3A, ATP5MG, SFXN1, IMMT, RAB8A, AP1S2, ATP6V1A, HADH, RRAS, ITIH4, SLC25A6, PDPR, AK3, TFRC, ALOX12B, SNX3, NNT, CD44, MCU, PRPS1, RAB25, RAB6A, CPOX, ACSL5, CPT1A, YWHAE, FH, ADH5, ACSL3, YWHAZ, ESYT1, LAMP1, LTA4H, ACOX1, AP2B1, SSBP1, CCM2, ABHD16A, GK, HPR, ACHE, THBS4, ATP6V0A1, COX4I1, ACOT7, FETUB, HACD4, SCCPDH, KRT25, ATP6V1B2, YKT6, SAR1A, APP, COPA, AP1B1, ATAD3A, PLA2G4D, STX7, ATP6V0D1, VDAC2, HK1, HSPD1, SERPINB5, SPTLC2, MDH2, LRP1, RAB8B, SEC22B, SUCLA2, RAB10, FAM162A, ITGA2, SCAMP3, SULT2B1, AKR1B10, STX11, RAB21, ESYT2, F11, AK2, FERMT3, ALDH9A1, ACADSB, ATP5F1B, VPS16, CNDP1, HADHA, AFG3L2, TMEM63A, HADHB, AIFM1, PGM2L1, PGAM5, ACSL4, GTPBP2, MUC5B, ACADM, SAMM50, ATP6V1G1, RAB27B, RAP1B, ITIH1, FASN, ATP5F1A, ILK, RTN2, HACD3, PNKD, PTGS1, ATP5IF1, ATP6V1D, FN3K, YWHAG, AGPS, TAOK3, ATP5PB, RAB1A, LAMP2, VAMP3, CHMP6, ATP5PO, GDPD3, TUFM, LACTB, ALOX12, LSS, VPS35, RALA, LCP1, CFHR1, VPS4B, TRAP1, ITGB2, EML2, PRDX1, HSD17B4, ALDH7A1, SLC27A4, DLAT, ABCC4, RAB18, RAB5A, PRKAR2B, EFEMP1, RAB14, AP1G1, RAB30, AP1M1, SH3GLB1, MFN2, ARCN1, GPX3, HSD17B11, SLC25A3, CS, SOD2, MBP, NEU2, RAB32, PLA2G4A, PTGES, FUT8, STXBP3, CTSA, SCFD1, COX6C, HIBCH, NCAM1, LYPLA1, VAMP8, ACO2, PDHA1, VPS18, CHMP2A, HP, GLB1, ITGAV, MGLL, GPD2, COPB1, VPS26B, ECHS1, GPX1, MCCC2, HMGCL, RAB11B, LRG1, SCP2, NSFL1C, CHCHD3, RAB37, NCSTN, TECR, PAFAH1B1, ITGB1, PIP4K2A, VAMP7, ATP6V1E1, ETFA, AP2M1, VPS13A, ABHD11, WIPI2, ALDH6A1, STXBP1, VNN1, SYTL4, TST, CHMP4B, OGDH, GSS, HRNR, IGSF8, CTSC, RAB7A, UQCRC1, RAB35, TAOK1, COPG1, LRPPRC, ITGAM, AP2A1, RAB6B, ASAH1, MTCH2, SLC25A24, ATP5PD, IDH2, RAB1B, TMBIM1, RAB5B, GLUD1, PPIF, RAB13, GGT1, ARSA, BSG, RAB2B, SNCA, PLG, RPN2, LETM1, AKR1A1
Column: mmc1.xlsx-Supplementary_Table_7-Unnamed_2

Genes (12): ACSL4, HMGCL, LYPLA1, NEU2, PAFAH1B1, ALDH9A1, ALOX12, SULT2B1, SCP2, LSS, PLA2G4A, HACD4
Column: mmc1.xlsx-Supplementary_Table_8-Unnamed_2

Genes (11): EBP, HACD3, COMT, ACSL3, OXCT1, HSD17B4, PLA2G4D, GPX1, ACOX1, LPL, GLB1
Column: mmc1.xlsx-Supplementary_Table_8-Unnamed_3

Genes (11): ACHE, GDPD3, FASN, HSD17B4, HSD17B12, AKR1A1, PLA2G4D, ALOX12B, ALDH2, HADHB, ASAH1
Column: mmc1.xlsx-Supplementary_Table_8-Unnamed_4

Genes (9): CBR1, ACOT7, ACADM, ARSA, AKR1B10, HADHA, ACSL5, HSD17B11, PLA2G4A
Column: mmc1.xlsx-Supplementary_Table_8-Unnamed_5

Genes (8): ADH5, ALDH2, CDS2, AGPS, PLA2G4D, SPTLC2, ACAA2, SCP2
Column: mmc1.xlsx-Supplementary_Table_8-Unnamed_6

Genes (6): GK, TECR, TBXAS1, ECHS1, ACADS, GPD2
Column: mmc1.xlsx-Supplementary_Table_8-Unnamed_7

Genes (5): HSD17B12, HADH, ACAT1, GPX3, MGLL
Column: mmc1.xlsx-Supplementary_Table_8-Unnamed_8

Genes (5): ECHS1, ALDH7A1, ACOX1, ACOT7, LTA4H
Column: mmc1.xlsx-Supplementary_Table_8-Unnamed_9

Paper: PMC12465043
